Paper: PMC5974623
Source: Rummagene, which extracts columns of genes from supplementary tables. Genes are given as human symbols even where the study used another organism, and not in the table's order.

Column: molce-41-5-465s6.xlsx-Sheet1-Table_S5_Six_Genes_used_for_validating_the_nonsynonymous_and_hot-zone_variants
Caption: SIN3A, C10orf53, PTPRR, and RERGL, were chosen based on these criteria (Fig. 3 and **Supplementary Table S5**)
Genes (6): C10orf53, PPP1R10, PTPRR, RERGL, SIN3A, SRSF1

Column: molce-41-5-465s5.xlsx-P11_exonic_gene_list-Table_S4_Nonsynonymous_mutated_somatic_genes_from_SNU-p11
Caption: datasets, indicating that mutations in these genes might play critical roles in AML pathogenesis (**Supplementary Table S4**)
Genes (181): ABCA6, ACTL6B, ADAMTS5, ADAMTS7, ADAMTSL5, ADCY5, AHNAK2, ALDH6A1, ALMS1, AMER3, ANKLE1, AP5B1, AP5Z1, APBA3, ATP1A2, ATP6V0A4, ATXN1, ATXN3, AVPR1B, BCL2L11, BNC1, C10orf53, C1QBP, C6, CACNA1A, CBL, CCDC110, CCDC40, CEBPA, CELSR3, CHAT, CIAO3, CNTNAP3B, COL4A2, COX15, CPLX2, CRYBG2, CSMD1, CYP17A1, DCHS1, DDX60, DHFR, DLGAP5, DNAH6, DRD4, E2F4, EFCAB5, EP400, ETF1, EXOC6B, FAM186A, FAM76A, FAM90A1, FAT1, FAT4, FMO4, FOXC1, FREM1, GATA2, GNAS, GNPTG, GOLGA6L10, GOLM2, GP1BA, GPR139, GRIA2, GRSF1, HECTD4, HRNR, HYAL4, IRF2BPL, ITPR3, ITPRID1, KCNK9, KHNYN, KMT2C, KRTAP10-4, KRTAP2-3, KRTAP4-6, KRTAP5-5, KRTAP9-8, LFNG, LIAT1, MADCAM1, MCC, MDC1, MEOX2, MESP1, MMP27, MNDA, MON1A, MTR, MUC2, MUC21, MUC22, MUC4, MYH1, NBPF20, NEDD9, NF1, NPIPB5, NPM1, NTPCR, NUTM2A, NUTM2B, NXPE1, OR10AD1, OR2A7, OR51A4, OR8I2, PABPC3, PCDH10, PCNX2, PCSK9, PDE1C, PER3, PERM1, POLR2J2, POT1, PPFIBP1, PPP1R37, PRB4, PRDM9, PRG4, PRR23A, PRX, PTPRR, PTPRU, RERGL, RHOD, RNF217, RP1L1, RUNX1, SAMD9L, SELPLG, SH3BP5L, SIN3A, SLC27A4, SLC44A2, SLC5A11, SLCO5A1, SMAD9, SPG7, SPMIP9, SPRR3, SRRT, SSTR1, SUGP2, SURF4, TARBP1, TBC1D3B, TBP, TCHH, TENM2, THSD7A, TMPRSS15, TNXB, TPRX1, TRIM7, TTN, TUBA3C, TUBGCP6, TXNDC2, UBE2I, UBTF, UBXN11, USP17L11, USP17L18, VSTM4, WIPF3, WT1, YAP1, ZAR1, ZC3H10, ZC3H18, ZFHX4, ZFTA, ZNF516, ZNF626, ZNF697, ZNF880
